Gene lists read by software from the paper's tables and supplementary files (Rummagene). Names were converted to human gene symbols, whatever the organism studied; row order is not kept.

Genes (13): ASXL1, CBL, IDH1, JAK2, MYB, NPM1, NRAS, PHF6, RUNX1, SF3B1, SRSF2, TET2, U2AF1
Column: 41375_2024_2494_MOESM1_ESM.pdf-1-Unnamed_1

Paper: PMC11879841
